Paper: PMC7790035
Source: Rummagene, which extracts columns of genes from supplementary tables. Genes are given as human symbols even where the study used another organism, and not in the table's order.

Column: 41398_2020_1142_MOESM1_ESM.xlsx-Table_S4-Unnamed_13
Caption: We obtained GWAS summary data on SCZ (n = 82,3**1**)  Supplementary tables
Genes (43): TENM2, EXD2, SP4, OR1S1, RBFOX1, EPB41L2, KLHDC8B, TAOK3, SEMA6D, ARFGEF2, TLR4, RERE, ELAVL2, FSTL5, SOX5, RC3H2, BPTF, FOXP2, VRK2, DCC, KCNIP4, TMEM106B, HIVEP1, AGBL2, FAM120A, ERBB4, PROX2, EXD3, PACRG, VWC2L, GABRA4, OPCML, GRIA1, GBE1, TCF4, LINGO1, OSTF1, CCDC73, CNTN5, BLTP1, MBD5, ASCC3, ASXL3

Column: 41398_2020_1142_MOESM1_ESM.xlsx-Table_S5-Unnamed_13
Caption: We obtained GWAS summary data on SCZ (n = 82,3**1**)  Supplementary tables
Genes (29): MBD5, STAU1, GBE1, PRKD1, OSTF1, OR1S1, AKT3, BLTP1, SLC44A5, FZD2, HIVEP1, DCC, ERBB4, SOX5, SEMA6D, PLCL2, TRPS1, CADPS2, BMAL1, TCF4, NRXN1, PROX2, EPB41L2, NUP160, EXD2, FAM120A, RERE, FOXP2, SP4

Column: 41398_2020_1142_MOESM1_ESM.xlsx-Table_S6-Unnamed_13
Caption: We obtained GWAS summary data on SCZ (n = 82,3**1**)  Supplementary tables
Genes (25): TSHZ3, PACRG, MBD5, BPTF, DCC, OPCML, AGBL2, BLTP1, OSTF1, TRIM27, HR, BIN3, SP4, ATP11B, GBE1, OR1S1, EXD2, PRKD1, TCF4, BMAL1, HIVEP1, DDX27, FAM120A, ERBB4, EPB41L2

Column: 41398_2020_1142_MOESM1_ESM.xlsx-Table_S8-Unnamed_13
Caption: We obtained GWAS summary data on SCZ (n = 82,3**1**)  Supplementary tables
Genes (24): SEMA6D, STAU1, EXD2, GBE1, BMAL1, FZD2, PACRG, ERBB4, ZBTB6, LARS2, ATXN2, PHF2, ASXL3, OR1S1, BPTF, TCF4, EPB41L2, HIVEP1, RERE, ACVR2A, ASCC3, MED23, NUP160, OSTF1

Column: 41398_2020_1142_MOESM1_ESM.xlsx-Table_S9-Unnamed_13
Caption: We obtained GWAS summary data on SCZ (n = 82,3**1**)  Supplementary tables
Genes (22): ARFGEF2, BMAL1, GBE1, OSTF1, TRAIP, ERBB4, FAM228B, OPCML, FAM120A, TCF4, EPB41L2, TMEM106B, BPTF, OR9Q1, MBD5, ATP11B, NSF, NDUFS3, RERE, HIVEP1, MAPKAPK5, PTN

Column: 41398_2020_1142_MOESM1_ESM.xlsx-Table_S10-Unnamed_13
Caption: We obtained GWAS summary data on SCZ (n = 82,3**1**)  Supplementary tables
Genes (16): EPB41L2, TCF4, OSTF1, OPCML, ERBB4, BPTF, HIVEP1, GBE1, NDUFS3, PHF2, DDX27, OR1S1, ZBTB6, EGR3, MBD5, BMAL1

Column: 41398_2020_1142_MOESM1_ESM.xlsx-Table_S11-Unnamed_13
Caption: We obtained GWAS summary data on SCZ (n = 82,3**1**)  Supplementary tables
Genes (14): EPB41L2, HIVEP1, ACVR2A, BPTF, OSTF1, ZNFX1, TCF4, ERBB4, RERE, TAOK3, OR1S1, GBE1, NUP160, PHF2

Column: 41398_2020_1142_MOESM1_ESM.xlsx-Table_S12-Unnamed_13
Caption: We obtained GWAS summary data on SCZ (n = 82,3**1**)  Supplementary tables
Genes (14): HIVEP1, OSTF1, TCF4, EXD2, MBD5, BPTF, MAPKAPK5, PHF2, EPB41L2, GBE1, DDX27, ERBB4, NUP160, OR1S1

Column: 41398_2020_1142_MOESM1_ESM.xlsx-Table_S13-Unnamed_12
Caption: We obtained GWAS summary data on SCZ (n = 82,3**1**)  Supplementary tables
Genes (16): OR1S1, NUP160, ERBB4, BPTF, MAPKAPK5, GBE1, DDX27, ASXL3, OSTF1, TCF4, PHF2, OPCML, HIVEP1, PTN, ACVR2A, EPB41L2

Column: 41398_2020_1142_MOESM1_ESM.xlsx-Table_S14-Unnamed_12
Caption: We obtained GWAS summary data on SCZ (n = 82,3**1**)  Supplementary tables
Genes (16): ASCC3, MBD5, GBE1, BPTF, ARFGEF2, HIVEP1, PHF2, TCF4, MAPKAPK5, EPB41L2, PTN, OSTF1, ERBB4, NUP160, OR1S1, BMAL1

Column: 41398_2020_1142_MOESM1_ESM.xlsx-Table_S15-Unnamed_13
Caption: We obtained GWAS summary data on SCZ (n = 82,3**1**)  Supplementary tables
Genes (15): EXD2, PHF2, MBD5, ERBB4, HIVEP1, GBE1, RERE, TCF4, OSTF1, EPB41L2, BPTF, NUP160, OR1S1, TENM2, DDX27

Column: 41398_2020_1142_MOESM1_ESM.xlsx-Table_S17-Unnamed_13
Caption: We obtained GWAS summary data on SCZ (n = 82,3**1**)  Supplementary tables
Genes (45): SOX6, BAIAP2, GRIK3, SCRN3, TENM2, TMEM106B, DRD2, KCNB1, GRIA1, ELAVL2, TLR4, SORCS3, SEMA6D, MYH9, TCF7L2, TAOK3, KMT2A, DCC, FHIT, SERPINI1, LRRC7, LTBP3, ASXL3, PRSS16, AGBL1, BLTP1, ROBO2, CNTN5, LINGO1, IHO1, PHF2, TYR, CCDC73, BPTF, EYS, ASCC3, RERE, NFAM1, RBFOX1, VRK2, TOX, ADCY2, ZDHHC5, SOX5, FCF1

Column: 41398_2020_1142_MOESM1_ESM.xlsx-Table_S18-Unnamed_13
Caption: We obtained GWAS summary data on SCZ (n = 82,3**1**)  Supplementary tables
Genes (34): LONRF1, RP1L1, SIPA1L1, F2, PLCL2, SEMA6D, VRK2, RETREG2, HCN1, TRPS1, DRD2, EYS, PTN, EML1, PRKD1, SORCS3, PROX2, BLTP1, MINDY2, KMT2A, SUGP1, OPCML, CADPS2, RERE, ZDHHC5, FAM120A, TCF4, DCC, SP4, PTGIS, HS3ST4, TFAP2B, BBX, AKT3

Column: 41398_2020_1142_MOESM1_ESM.xlsx-Table_S19-Unnamed_13
Caption: We obtained GWAS summary data on SCZ (n = 82,3**1**)  Supplementary tables
Genes (17): ZNF184, TFAP2B, ASTN2, NBL1, EGR3, BMAL1, SP4, ATP11B, CTTNBP2, TSHZ3, HDAC5, RBMS3, MED24, PTGIS, RNF111, BLTP1, PRKD1

Column: 41398_2020_1142_MOESM1_ESM.xlsx-Table_S20-Unnamed_13
Caption: We obtained GWAS summary data on SCZ (n = 82,3**1**)  Supplementary tables
Genes (25): BMAL1, TTC12, PRKN, ROBO2, GBE1, LARS2, GLCE, SP4, ASXL3, EPHB2, MED23, AKT3, SOX5, ENO4, PHF2, ATXN2, NUP160, VRK2, IL27, RALGPS1, RERE, ASCC3, BPTF, FOXP2, RABGAP1

Column: 41398_2020_1142_MOESM1_ESM.xlsx-Table_S21-Unnamed_13
Caption: We obtained GWAS summary data on SCZ (n = 82,3**1**)  Supplementary tables
Genes (6): BPTF, DDR1, B3GALT1, MAPKAPK5, NUP160, SP4

Column: 41398_2020_1142_MOESM1_ESM.xlsx-Table_S23-Unnamed_12
Caption: We obtained GWAS summary data on SCZ (n = 82,3**1**)  Supplementary tables
Genes (7): TP53BP1, TMEM116, AMT, ENO4, SOX6, PTN, ACTN2

Column: 41398_2020_1142_MOESM1_ESM.xlsx-Table_S25-Unnamed_13
Caption: We obtained GWAS summary data on SCZ (n = 82,3**1**)  Supplementary tables
Genes (9): SERPINA1, GBE1, VWC2L, IPO9, TRAIP, FAM228A, CYP20A1, BMAL1, STAG1

Column: 41398_2020_1142_MOESM1_ESM.xlsx-Table_S30-Unnamed_14
Caption: We obtained GWAS summary data on SCZ (n = 82,3**1**)  Supplementary tables
Genes (164): H4C12, OR5V1, LINGO1, RBFOX1, NOL4, H3C11, FAM120A, BAIAP2, ASXL3, OR2B8, BTN1A1, DCC, NICN1, ZKSCAN4, SLC17A1, GABBR1, OR2W1, RERE, H4C1, LTBP3, ZNF184, BTN3A2, PHF2, H2BC5, CTNND1, H1-5, BTN2A1, OR9Q1, ZDHHC5, SEMA6D, BSN, QSER1, H2AC15, EIF3M, PROX2, H2BC14, BTN3A3, CNTN5, MOG, H2BC11, ZNF322, H2BC13, HFE, CLP1, RHOA, EYS, HLA-DQA1, SCAND3, GRIK3, ZNFX1, SOX5, CSE1L, MEF2C, BPTF, HMGN4, TCF4, SHISA5, H2BC17, ZNF391, ZKSCAN3, CIRSR, H3C10, MED19, KCNB1, VWC2L, LRRC7, PTGIS, SLC17A4, IHO1, FAM120AOS, MYH9, ZFP57, DDX27, TAOK3, ZKSCAN8, TENM2, TRIM27, H3C8, GPX1, AGBL1, TCTA, H2AC4, HLA-B, ROBO2, VRK2, DRD2, H3C3, C17orf58, TCF7L2, ANKK1, RPS6KL1, TRIM39-RPP21, MRPS18B, ADCY2, NFAM1, LAMB2, ZSCAN31, CCDC73, CIMIP7, OR2J1, YLPM1, H3C12, SERPINI1, H2AC6, H4C11, H4C13, SIM1, DDR1, ABT1, PPP1R18, STAU1, GPR155, TRIM38, PFKFB4, MUC21, KMT2A, KLHDC8B, SCYL1, H2BC15, C3orf62, H1-2, FANCL, H2AC14, DAG1, RAB27B, ASCC3, TLR4, AREL1, TOX, ATAT1, DLST, BTN3A1, POM121L2, FLOT1, TTC12, SLC17A2, TMEM106B, ARFGEF2, PGBD1, CCDC71, SOX6, SORCS3, GRIA1, FHIT, ELAVL2, TYR, SLC17A3, OR2B2, OR2J3, OR11A1, H2AC16, IL21, PRSS16, SCRN3, HLA-C, ZFHX4, FCF1, BLTP1, MICB, GPX6, MUC22, USP4, ZNF311, MFAP3

Column: 41398_2020_1142_MOESM1_ESM.xlsx-Table_S31-Unnamed_14
Caption: We obtained GWAS summary data on SCZ (n = 82,3**1**)  Supplementary tables
Genes (108): OR2B8, PTGIS, SP4, BTN3A1, H3C12, LONRF1, HS3ST4, H2BC5, PLCL2, H2BC15, WNT3, H3C10, EYS, NCAM1, RETREG2, TRPS1, METTL21A, CSMD3, CADPS2, CTNND1, H1-5, OPCML, TFAP2B, IL21, AKT3, BTN3A3, RERE, DLST, ZNF184, MAPT, ANKRD42, ZNFX1, H2AC15, H1-4, ARHGAP1, SIPA1L1, IGF2BP2, H2BC13, NMUR2, AMBRA1, SEMA6D, H4C3, SLC45A1, H2BC14, DDX27, BLTP1, DRD2, F2, RNF111, H4C12, ZNF408, MINDY2, PRSS16, BTN2A2, TCF4, DCC, HCN1, HFE, SUGP1, NSF, SLC23A3, CKAP5, KCNB1, ARFGEF2, KMT2A, H2BC17, POM121L2, SORCS3, DLG2, H2AC16, PROX2, H4C13, CREB1, BBX, PTN, H2AC6, H3C11, CCDC90B, RP1L1, LRP4, EML1, STAU1, CLPB, CNPPD1, PRSS55, H1-6, ZDHHC5, CLP1, ZFAND2B, MYBPC3, ADAM10, ZKSCAN8, ATG13, MED19, H2AC14, H3C8, PRKD1, FAM120A, YLPM1, CSE1L, H4C11, CRHR1, FAM120AOS, BTN3A2, BTN2A1, MEF2C, VRK2, PHF2

Column: 41398_2020_1142_MOESM1_ESM.xlsx-Table_S32-Unnamed_14
Caption: We obtained GWAS summary data on SCZ (n = 82,3**1**)  Supplementary tables
Genes (46): SP4, ASTN2, SIKE1, CCAR2, BIN3, TFAP2D, H2BC14, H4C13, RBMS3, PSMD3, H2BC13, BLTP1, H3C12, ZNF184, H1-4, MED24, H2AC14, NBL1, LSM12, H1-5, TSHZ3, CSE1L, HTR6, HDAC5, H2BC15, CTTNBP2, STAU1, H2BC5, KCNB1, THRA, H4C11, PRKD1, DDX27, EGR3, MRPS33, ARFGEF2, TMCO4, H4C12, H2AC16, BMAL1, MINDY2, RNF111, TFAP2B, IL21, ATP11B, PTGIS

Column: 41398_2020_1142_MOESM1_ESM.xlsx-Table_S33-Unnamed_14
Caption: We obtained GWAS summary data on SCZ (n = 82,3**1**)  Supplementary tables
Genes (64): RAPSN, SGF29, STRBP, RABGAP1, ASXL3, IL27, EPHB2, SP4, BPTF, NUPR1, ZBTB26, FNBP4, PHF2, ENPP3, NMUR2, ZBTB6, RABEP2, TTC12, SH2B3, PSMC3, SBK1, PACRG, SIM1, CELF1, ELAVL2, SULT1A2, MED23, TUFM, AGBL2, SULT1A1, C1QTNF4, SLC39A13, ARFGAP2, VRK2, SOX5, SH2B1, ATXN2, C17orf58, LARS2, GLCE, CLN3, RC3H2, BMAL1, DDB2, APOBR, ENO4, CSTPP1, FOXP2, ROBO2, AKT3, RERE, PRKN, NUP160, SPI1, PACSIN3, NCAM1, MTCH2, ATP2A1, GBE1, ATXN2L, RALGPS1, MADD, ASCC3, TLR4

Column: 41398_2020_1142_MOESM1_ESM.xlsx-Table_S34-Unnamed_14
Caption: We obtained GWAS summary data on SCZ (n = 82,3**1**)  Supplementary tables
Genes (28): MUC22, NR1H3, SH2B3, RAPSN, FNBP4, TRAFD1, B3GALT1, ALDH2, ACAD10, SLC39A13, SP4, ATXN2, MAPKAPK5, MTCH2, TMEM116, BPTF, DDR1, PTPN11, CELF1, AGBL2, NAA25, KPNA2, PSMC3, C1QTNF4, SPI1, BRAP, NUP160, HECTD4

Column: 41398_2020_1142_MOESM1_ESM.xlsx-Table_S35-Unnamed_14
Caption: We obtained GWAS summary data on SCZ (n = 82,3**1**)  Supplementary tables
Genes (24): FNBP4, RAPSN, MTCH2, SH2B3, ENPP3, C1QTNF4, CSTPP1, PSMC3, F2, NUP160, SPI1, ATXN2, CKAP5, SLC39A13, DDB2, PACSIN3, LRP4, BPTF, ARFGAP2, ZNF408, AGBL2, CELF1, VWC2L, ARHGAP1

Column: 41398_2020_1142_MOESM1_ESM.xlsx-Table_S36-Unnamed_13
Caption: We obtained GWAS summary data on SCZ (n = 82,3**1**)  Supplementary tables
Genes (29): PTN, MAPT, AMT, MAPKAPK5, MAPDA, TP53BP1, ACAD10, TUBGCP4, NAA25, ZSCAN29, RPH3A, ATXN2, ENO4, CRHR1, ALDH2, HECTD4, PLEKHM1, ACTN2, SH2B3, KANSL1, STRC, PTPN11, ARHGAP27, LCMT2, BRAP, TRAFD1, SOX6, TMEM116, ARL17B

Column: 41398_2020_1142_MOESM1_ESM.xlsx-Table_S37-Unnamed_13
Caption: We obtained GWAS summary data on SCZ (n = 82,3**1**)  Supplementary tables
Genes (14): HECTD4, ATXN2, ACAD10, MAPKAPK5, SH2B3, PTPN11, NAA25, HFE, BRAP, ALDH2, TMEM116, MON1B, TRAFD1, SOX6

Column: 41398_2020_1142_MOESM1_ESM.xlsx-Table_S39-Unnamed_14
Caption: We obtained GWAS summary data on SCZ (n = 82,3**1**)  Supplementary tables
Genes (47): PTPN11, LAMB2, VWC2L, ATXN2, ABI2, SERPINA1, CRHR1, CDHR4, RAPH1, CAMKV, ICA1L, NBEAL1, IPO9, NICN1, TCTA, FAM228A, MAPKAPK5, ACAD10, CYP20A1, ALDH2, NAA25, GPX1, TMEM116, LMOD1, NSF, TRAIP, DALRD3, GBE1, BMAL1, RNF123, MST1, ARIH2, HECTD4, ITSN2, RHOA, TRAFD1, STAG1, WDR12, AMT, APEH, DAG1, BRAP, BSN, USP4, QRICH1, FAM228B, SH2B3
